Source: Rummagene, which extracts columns of genes from supplementary tables. Genes are given as human symbols even where the study used another organism, and not in the table's order.

Genes (36): MBNL2, DCC, PLCL1, PECR, ALDH1B1, NEIL2, AUTS2, ADH7, ADH1A, NPY1R, PKNOX2, GABRG1, ANKS1A, CRHR1, TRPM8, SERINC2, ALDH2, ESRRG, ADH1B, STARD13, ALDH1A1, OPCML, PCNX1, SLC26A4, GABRA2, HIP1, SGCG, CCDC63, EXOC5, ADH4, CHRM2, PPP2R2B, ERAP1, MUC7, ESR1, LMO1
Column: pone.0167360.s003.docx-0-Gene
Caption: therefore included in the analyses. A full summary of selected SNPs is provided in **S3 Table**  SNP Information.(DOCX)  Click here for additional data file

Paper: PMC5130278
